Paper: PMC8097047
Gene lists read by software from the paper's tables and supplementary files (Rummagene). Names were converted to human gene symbols, whatever the organism studied; row order is not kept.

Column: fcell-09-671067.nxml--Protein_stability
Caption: and MxA (Giannakopoulos et al., 2005; Zhao et al., 2005; El-Asmi et al., 2019) (**Table 2**)  Antiviral properties of the restriction factors stabilized by SUMO3 in the presence of IFNαIFN signalingSTAT1STAT2IRF9Restriction factorsMxAMxBGBP1GBP5SAMHD1IFITM1IFITM2IFITM3IFIT1IFIT2IFIT3IFI44IFI44LTRIM21Tetherin/BST2PKRISG15
Genes (18): IFIT2 IFIT1 IFITM3 IFITM2 IFI44 IFIT3 TRIM21 STAT1 MX1 IRF9 SAMHD1 EIF2AK2 IFITM1 IFI44L GBP1 ISG15 GBP5 STAT2
